Paper: PMC12446899
Gene lists read by software from the paper's tables and supplementary files (Rummagene). Names were converted to human gene symbols, whatever the organism studied; row order is not kept.

Column: mmr-32-05-13674.nxml-Table_II-Gene_ID
Genes (6): DDIT4 GAPDH HK2 SLC2A1 STC2 ZNF395

Column: Supplementary_Data2.pdf-0-Gene
Genes (39): CENPF CMTM6 CRISPLD2 DDIT4 EEA1 FAM43A FKBP10 FMNL2 FSTL3 GDF15 GLS GRN HK2 IER5 KDELR2 KLF3 LGALS3BP MOB3A MTSS2 MZT1 NECTIN4 NLN NOTUM PLEKHA2 PRPF40A RCN3 RGS16 SDK2 SELENOI SEMA4C SGMS1 SH3PXD2B SLC2A1 STC2 TMED9 TMX1 TRAM2 XPO1 ZNF395

Column: Supplementary_Data2.pdf-1-COTL1
Genes (9): ARL5B EFHD2 GOLGA3 HACL2 MIS18BP1 N4BP3 RABAC1 WNT10B XYLT1

Column: Supplementary_Data2.pdf-2-Gene
Genes (35): AHNAK ANXA1 BNIP3 BNIP3L BRWD3 BTG2 CCNG2 CCSAP CDH5 DDIT4 DSP EGLN1 GRAMD2A GRHL1 HK2 ID2 KLHL24 KRT19 LAD1 LRP1 MAT2A MYC NPEPPS PRPF39 RASGRF2 RBM14 SLC20A1 SLC2A1 SLC2A3 SRXN1 STC2 TET1 TNFRSF12A ZNF292 ZNF395

Column: Supplementary_Data2.pdf-3-HELZ
Genes (34): AARS1 AFF4 ANGPTL2 AP1S1 CLIC3 CLMP DYNC1H1 EEF2 EHD4 ERRFI1 FBN2 FIGNL2 GTPBP4 HUWE1 IGF2R KDM3B KLF16 LAMA1 LARP1 LRP2 MYCBP2 NPPB PJA2 PNO1 PNRC1 RBM25 RGS16 RRS1 SH3PXD2B SOX13 TENM3 TET3 YTHDF1 ZMIZ1

Column: Supplementary_Data2.pdf-4-NCAPD2
Genes (36): ANP32A ARHGAP35 ATP11B CCNE2 CYP20A1 DHX34 ERO1A FRMD4B GPCPD1 HEG1 HTT IER2 INSIG2 IPMK KMT2C LAMC1 LANCL2 LTV1 MMP15 MYORG NAA15 NOTCH3 PGK1 PLEKHA6 PNMA1 PRSS8 RAB8B RALGAPA2 SEMA5A SH2B2 SLC7A11 TOP2A TTC33 TTC7B UTRN WDR43

Column: Supplementary_Data2.pdf-5-NFE2L3
Genes (35): ADAM19 ARGLU1 ASCC3 BEND3 CHD2 CHD6 CYB5R1 DYNLL2 FNBP1 HECTD3 IGBP1 KIF1B MAN2A1 MAP2K1 MBTD1 MED12 MERTK MIB1 MRTO4 NXPH3 PCNP PHIP PLEKHG3 PSPC1 PTGES PTMS RNF213 SARS1 SRPRB STK10 TFB2M TRIP13 UBIAD1 UBXN7 XYLT1

Column: Supplementary_Data2.pdf-6-USP24
Genes (36): ACTB ACTR1A ATG2A ATP6V1A CCND1 CLN6 CMBL COX4I1 DLX3 DNTTIP2 EEF1G ERGIC1 FGD6 GNL2 GOLGA1 KLHL21 MDN1 NOL6 NRIP1 PNN PRKX RABIF RRP1B RTKN2 SAMHD1 SDC4 SFPQ SND1 TAF7 TMEM43 TMPO WDR3 YDJC YWHAG ZDHHC5 ZNRF2

Column: Supplementary_Data2.pdf-7-MEAK7
Genes (19): BIRC6 CALM3 CENPF DDX18 FOSL2 GOT1 ING5 ISG20L2 ITGA5 PAIP2B PLEKHA7 PLPP6 SLC30A1 SUDS3 TFAP2C TOE1 TRMT61A VASP ZNF217
